Paper: PMC13541405
Gene lists read by software from the paper's tables and supplementary files (Rummagene). Names were converted to human gene symbols, whatever the organism studied; row order is not kept.

Column: v1.xml-Table_1-Gene
Genes (6): AHR ARNT CYP1A1 GAPDH IL6 LIF
